Source: Rummagene, which extracts columns of genes from supplementary tables. Genes are given as human symbols even where the study used another organism, and not in the table's order.

Genes (7): BCL6, EP300, GART, HNRNPA1, HNRNPC, KIT, PTPRC
Column: 44229_2022_Article_5.nxml--Hub
Caption: screened out (Fig. 6B). Eight hub nodes were present in the six modules (Table **2**)  Hub gene module informationEP300PTPRCKITBCL6HNRNPCHNRNPA1GARTSMAD

Genes (97): AHCY, AP3D1, APOM, ARF6, ARPC1B, ASMTL, ATP5IF1, ATP5MC2, AUP1, BCL2, BCL2L13, BST2, CCNB1IP1, CDC42, CDC42SE1, CDK14, CELSR1, CKLF, CLASRP, CLIC1, CLPTM1, COPS6, DBI, DFFB, DVL2, ECHS1, ECI1, EDF1, EIF3I, EPS8L2, ERP29, FLAD1, FLNA, FMOD, FUS, FXR2, GANAB, HADHA, HIVEP2, HNRNPC, HNRNPF, HSD17B10, IL24, INTS15, ITPA, KCNN4, KIAA0040, KRT10, LAMTOR2, LMAN2, LRRC14, LYRM1, MCM5, MEA1, MPI, MRPL40, MYDGF, NDRG3, NDUFA10, NDUFB8, NENF, NFATC1, NME1, PARP1, PEBP1, PFKP, PHB2, PRKCB, PRMT1, PRPS2, PSMB6, PSMC5, PSMD4, PSMD8, RANGRF, RETREG3, RFXANK, RPS9, SH3BP5, SHMT2, SIVA1, SLC25A6, SMARCE1, STOML2, TAGLN2, TBC1D22A, TCF3, TCF4, TOR3A, TRAPPC2L, TWF2, UBE2D2, UROD, USP1, VOPP1, ZBP1, ZC4H2
Column: 44229_2022_5_MOESM1_ESM.xlsx-GSE8835_Down-regulated_DEGs-Table_S4_List_of_identified_DEGs_by_the_GEO2R_analysis_of_GSE8835_GEO_datasets_P-value_0_05_logFC_-2
Caption: Supplementary file1 Information on the up-regulated DEGs identified by GEO2R analysis of three GEO datasets (p-value < 0.05, |logFC|≥ 0.2 DEGs from GSE8835, GSE24739, and GSE39411. (XLSX 29 KB)

Genes (54): ABCA6, ABCA9, ADTRP, ATP11A, ATXN1, BCL2, CCDC88A, CD5, CELSR1, CKAP4, CLNK, COL9A2, CREB3L2, CTLA4, FGR, FILIP1L, FMOD, FOXP1, GAB1, GDF7, GGA3, HS3ST1, ISCU, LEF1, MCOLN2, METTL8, NCOR2, NEK3, PGGHG, PIGR, PITPNM2, PMAIP1, PPP1CC, PTPN12, RASGRF1, RESF1, ROR1, RPA1, RRAS2, SERINC5, SFMBT1, SGPP1, SH3BP5, SIAH1, SKAP1, SMYD4, SNX18, TCF4, TEAD2, TESC, TLK1, UGCG, WHRN, YME1L1
Column: 44229_2022_5_MOESM1_ESM.xlsx-GSE39411_Down-regulated_DEGs-Table_S5_List_of_identified_DEGs_by_the_GEO2R_analysis_of_GSE9411_GEO_datasets_P-value_0_05_logFC_-2
Caption: Supplementary file1 Information on the up-regulated DEGs identified by GEO2R analysis of three GEO datasets (p-value < 0.05, |logFC|≥ 0.2 DEGs from GSE8835, GSE24739, and GSE39411. (XLSX 29 KB)

Genes (89): ACTL6A, ARRB1, ASL, ATPSCKMT, AUP1, BCCIP, BRCC3, CBR4, CCDC86, CCDC90B, CNPY4, COG4, COQ5, CRADD, CRYZ, CSTF3, DLC1, EHD3, ELOVL6, ENTPD5, ESYT1, FASTKD1, FSCN1, GART, GAS2L1, GATAD2A, GATD3, GCDH, GLIPR2, GLT8D1, GRPEL1, GTF3C6, HECTD3, HIBCH, HPF1, HSD17B4, ICMT, INTS13, KANK1, KATNBL1, KCNK5, KPNB1, LMAN2L, LY6E, MARCKS, MKKS, MRPL3, MTAP, NCF4, NCKIPSD, NDUFA8, NDUFAF1, NFE2, NLN, NMI, PCMT1, PCYT2, PHF6, PLD1, PRIMPOL, PRPSAP1, PRXL2B, RAB10, RAB27B, REPIN1, RMI2, RNF135, RRAS2, RXFP1, SANBR, SCFD2, SCRN3, SELPLG, SLC25A20, SPATS2, SPNS1, STEAP3, STON2, STYXL1, TAF6, TBCK, TFB1M, TIMMDC1, TRAPPC12, TRIM6, TUBB6, UBE2F, VPS45, XPR1
Column: 44229_2022_5_MOESM1_ESM.xlsx-GSE24739_Down-regulated-Table_S3_List_of_identified_DEGs_by_the_GEO2R_analysis_of_GSE24739_GEO_datasets_P-value_0_05_logFC_1
Caption: Supplementary file1 Information on the up-regulated DEGs identified by GEO2R analysis of three GEO datasets (p-value < 0.05, |logFC|≥ 0.2 DEGs from GSE8835, GSE24739, and GSE39411. (XLSX 29 KB)

Genes (233): ABCA6, ABCA9, ACTL6A, ADTRP, AHCY, AP3D1, APOM, ARF6, ARPC1B, ARRB1, ASL, ASMTL, ATP11A, ATP5IF1, ATP5MC2, ATPSCKMT, ATXN1, AUP1, BCCIP, BCL2, BCL2L13, BRCC3, BST2, CBR4, CCDC86, CCDC88A, CCDC90B, CCNB1IP1, CD5, CDC42, CDC42SE1, CDK14, CELSR1, CKAP4, CKLF, CLASRP, CLIC1, CLNK, CLPTM1, CNPY4, COG4, COL9A2, COPS6, COQ5, CRADD, CREB3L2, CRYZ, CSTF3, CTLA4, DBI, DFFB, DLC1, DVL2, ECHS1, ECI1, EDF1, EHD3, EIF3I, ELOVL6, ENTPD5, EPS8L2, ERP29, ESYT1, FASTKD1, FGR, FILIP1L, FLAD1, FLNA, FMOD, FOXP1, FSCN1, FUS, FXR2, GAB1, GANAB, GART, GAS2L1, GATAD2A, GATD3, GCDH, GDF7, GGA3, GLIPR2, GLT8D1, GRPEL1, GTF3C6, HADHA, HECTD3, HIBCH, HIVEP2, HNRNPC, HNRNPF, HPF1, HS3ST1, HSD17B10, HSD17B4, ICMT, IL24, INTS13, INTS15, ISCU, ITPA, KANK1, KATNBL1, KCNK5, KCNN4, KIAA0040, KPNB1, KRT10, LAMTOR2, LEF1, LMAN2, LMAN2L, LRRC14, LY6E, LYRM1, MARCKS, MCM5, MCOLN2, MEA1, METTL8, MKKS, MPI, MRPL3, MRPL40, MTAP, MYDGF, NCF4, NCKIPSD, NCOR2, NDRG3, NDUFA10, NDUFA8, NDUFAF1, NDUFB8, NEK3, NENF, NFATC1, NFE2, NLN, NME1, NMI, PARP1, PCMT1, PCYT2, PEBP1, PFKP, PGGHG, PHB2, PHF6, PIGR, PITPNM2, PLD1, PMAIP1, PPP1CC, PRIMPOL, PRKCB, PRMT1, PRPS2, PRPSAP1, PRXL2B, PSMB6, PSMC5, PSMD4, PSMD8, PTPN12, RAB10, RAB27B, RANGRF, RASGRF1, REPIN1, RESF1, RETREG3, RFXANK, RMI2, RNF135, ROR1, RPA1, RPS9, RRAS2, RXFP1, SANBR, SCFD2, SCRN3, SELPLG, SERINC5, SFMBT1, SGPP1, SH3BP5, SHMT2, SIAH1, SIVA1, SKAP1, SLC25A20, SLC25A6, SMARCE1, SMYD4, SNX18, SPATS2, SPNS1, STEAP3, STOML2, STON2, STYXL1, TAF6, TAGLN2, TBC1D22A, TBCK, TCF3, TCF4, TEAD2, TESC, TFB1M, TIMMDC1, TLK1, TOR3A, TRAPPC12, TRAPPC2L, TRIM6, TUBB6, TWF2, UBE2D2, UBE2F, UGCG, UROD, USP1, VOPP1, VPS45, WHRN, XPR1, YME1L1, ZBP1, ZC4H2
Column: 44229_2022_5_MOESM1_ESM.xlsx-Overlap_Down-regulated_DEGs-295_Unique_DEGs_in_GSE8835_GSE24739_and_GSE39411
Caption: Supplementary file1 Information on the up-regulated DEGs identified by GEO2R analysis of three GEO datasets (p-value < 0.05, |logFC|≥ 0.2 DEGs from GSE8835, GSE24739, and GSE39411. (XLSX 29 KB)

Genes (105): ABL1, ADSS2, AKAP9, ALG9, ANAPC2, ARMCX3, ARPC2, ATG16L1, BMAL1, BSDC1, CALR, CD47, CDC14A, CNOT4, DCAF8, DDX21, DHX15, DVL3, EFHC2, EML4, EP300, FMNL1, FOXJ2, FURIN, GOLGA8A, GRK2, HEG1, HELZ, HERC1, HIF1A, HNRNPA1, HNRNPH3, IFI44, IQSEC1, IVNS1ABP, KAT6A, KLF12, KMT2A, KPNA6, LMAN1, MAU2, MECP2, MKRN1, MR1, N4BP2L2, NDUFB8, NFATC2IP, NIPBL, NKTR, NLRP1, NUP50, PABPN1, PCIF1, PGAP1, PLA2G6, PLEKHB2, POM121C, PPM1A, PRB1, PROSER1, PRP4K, PRPF40A, PRRC2C, PSMB1, PSME4, PTPRC, RAB14, RBM25, RBM26, RIF1, RNF24, RORA, RREB1, RUFY2, SCML1, SETD5, SGSM2, SLC25A3, SLC25A36, SLC5A3, SLCO3A1, SNX27, SPAG9, SPPL2B, SPTAN1, SRPRA, STAT4, SUPT6H, TASOR2, TCF12, THOC2, TMEM41B, TMEM87A, TNFAIP2, TNIK, TNPO2, TPP2, TSPYL2, UBAP2L, UTRN, VAMP2, WAC, YTHDC1, YTHDC2, ZBTB7A
Column: 44229_2022_5_MOESM4_ESM.xlsx-GSE8835_UP-regulated-Table_S1_List_of_identified_DEGs_by_the_GEO2R_analysis_of_GSE8835_GEO_datasets_P-value_0_05_logFC_1
Caption: Supplementary file4 Gene enrichment analysis of down-regulated DEGs from chronic lymphocytic and chronic myelogenous samples of leukemia (XLSX 31 KB)

Genes (78): ANXA1, AQP3, BTNL9, C12orf75, C8orf88, CD38, CDK6, CMTM7, CR1, CSF2RB, CSGALNACT1, CST3, CXCL2, CXCL8, CYBB, CYTH3, DENND3, DIPK1B, DLL1, EBF1, EPB41L2, FAM169A, FTH1, GATA2, GLRX, GNAQ, GNB4, GPR65, HIP1R, HS3ST3B1, HTR3A, ID2, IGLL5, IL13RA1, IL7R, ITGA4, ITM2C, JAM3, JCHAIN, KCTD12, KIT, KSR1, LAT2, LMO2, LST1, LYZ, MAP3K20, MS4A7, NIBAN1, NREP, NUCB2, OR1A1, PAG1, PAM, PDE3B, PDE4D, PFKFB3, PKP4, PMEPA1, PRDM1, PRKACB, RADX, RFLNB, RHBDF2, SATB1, SCML1, SCN3A, SLC2A5, SLC40A1, SMAD3, SNX22, SORL1, SOX4, SPPL2B, SPRY1, SSPN, TMEM273, ZBTB16
Column: 44229_2022_5_MOESM4_ESM.xlsx-GSE39411_UP-regulated-Table_S2_List_of_identified_DEGs_by_the_GEO2R_analysis_of_GSE9411_GEO_datasets_P-value_0_05_logFC_1
Caption: Supplementary file4 Gene enrichment analysis of down-regulated DEGs from chronic lymphocytic and chronic myelogenous samples of leukemia (XLSX 31 KB)

Genes (57): ABCG1, ABTB3, AFF3, AREG, ARID4A, ATG14, BCL6, BCLAF1, C1QTNF4, C9orf43, CDH2, CERK, CNOT6L, COL5A1, CREBRF, DACH1, DOCK10, EEIG2, EPB41L3, FBXO3, GATM, GPR137B, HEY1, HLA-E, HLA-F, IDS, IGF1R, INAFM2, JAM2, KAT6A, KLHL24, LGMN, MALT1, MSMO1, NR1D2, NUDT7, PIAS1, PIK3CG, PRSS2, RAB2A, RADX, RASSF2, RGL4, SCML1, SDK2, SH3BP4, SLC16A14, SPAG9, SPTBN1, TCF4, TMEM243, TSPYL5, TUSC1, UBE2H, UBL3, USP42, WDR20
Column: 44229_2022_5_MOESM4_ESM.xlsx-GSE24739_UP-regulated-Table_S3_List_of_identified_DEGs_by_the_GEO2R_analysis_of_GSE24739_GEO_datasets_P-value_0_05_logFC_1
Caption: Supplementary file4 Gene enrichment analysis of down-regulated DEGs from chronic lymphocytic and chronic myelogenous samples of leukemia (XLSX 31 KB)

Genes (234): ABCG1, ABL1, ABTB3, ADSS2, AFF3, AKAP9, ALG9, ANAPC2, ANXA1, AQP3, AREG, ARID4A, ARMCX3, ARPC2, ATG14, ATG16L1, BCL6, BCLAF1, BMAL1, BSDC1, BTNL9, C12orf75, C1QTNF4, C8orf88, C9orf43, CALR, CD38, CD47, CDC14A, CDH2, CDK6, CERK, CMTM7, CNOT4, CNOT6L, COL5A1, CR1, CREBRF, CSF2RB, CSGALNACT1, CST3, CXCL2, CXCL8, CYBB, CYTH3, DACH1, DCAF8, DDX21, DENND3, DHX15, DIPK1B, DLL1, DOCK10, DVL3, EBF1, EEIG2, EFHC2, EML4, EP300, EPB41L2, EPB41L3, FAM169A, FBXO3, FMNL1, FOXJ2, FTH1, FURIN, GATA2, GATM, GLRX, GNAQ, GNB4, GOLGA8A, GPR137B, GPR65, GRK2, HEG1, HELZ, HERC1, HEY1, HIF1A, HIP1R, HLA-E, HLA-F, HNRNPA1, HNRNPH3, HS3ST3B1, HTR3A, ID2, IDS, IFI44, IGF1R, IGLL5, IL13RA1, IL7R, INAFM2, IQSEC1, ITGA4, ITM2C, IVNS1ABP, JAM2, JAM3, JCHAIN, KAT6A, KCTD12, KIT, KLF12, KLHL24, KMT2A, KPNA6, KSR1, LAT2, LGMN, LMAN1, LMO2, LST1, LYZ, MALT1, MAP3K20, MAU2, MECP2, MKRN1, MR1, MS4A7, MSMO1, N4BP2L2, NDUFB8, NFATC2IP, NIBAN1, NIPBL, NKTR, NLRP1, NR1D2, NREP, NUCB2, NUDT7, NUP50, OR1A1, PABPN1, PAG1, PAM, PCIF1, PDE3B, PDE4D, PFKFB3, PGAP1, PIAS1, PIK3CG, PKP4, PLA2G6, PLEKHB2, PMEPA1, POM121C, PPM1A, PRB1, PRDM1, PRKACB, PROSER1, PRP4K, PRPF40A, PRRC2C, PRSS2, PSMB1, PSME4, PTPRC, RAB14, RAB2A, RADX, RASSF2, RBM25, RBM26, RFLNB, RGL4, RHBDF2, RIF1, RNF24, RORA, RREB1, RUFY2, SATB1, SCML1, SCN3A, SDK2, SETD5, SGSM2, SH3BP4, SLC16A14, SLC25A3, SLC25A36, SLC2A5, SLC40A1, SLC5A3, SLCO3A1, SMAD3, SNX22, SNX27, SORL1, SOX4, SPAG9, SPPL2B, SPRY1, SPTAN1, SPTBN1, SRPRA, SSPN, STAT4, SUPT6H, TASOR2, TCF12, TCF4, THOC2, TMEM243, TMEM273, TMEM41B, TMEM87A, TNFAIP2, TNIK, TNPO2, TPP2, TSPYL2, TSPYL5, TUSC1, UBAP2L, UBE2H, UBL3, USP42, UTRN, VAMP2, WAC, WDR20, YTHDC1, YTHDC2, ZBTB16, ZBTB7A
Column: 44229_2022_5_MOESM4_ESM.xlsx-Overlap_UP-regulated_DEGs-261_Unique_DEGs_in_GSE8835_GSE24739_and_GSE39411
Caption: Supplementary file4 Gene enrichment analysis of down-regulated DEGs from chronic lymphocytic and chronic myelogenous samples of leukemia (XLSX 31 KB)

Paper: PMC9099323
